Source: Rummagene, which extracts columns of genes from supplementary tables. Genes are given as human symbols even where the study used another organism, and not in the table's order.

Genes (7): AKR1B1, AKR1B10, AKR1B15, AKR1C1, ALDH1A1, ALDH1A2, ALDH1A3
Column: metabolites-11-00332.nxml--Enzyme
Caption: among the members of the AKR superfamily. Kinetic constants for 4-hydroxynonenal are shown in **Table 2**  Kinetic constants for 4-hydroxynonenal of human AKRs and ALDHsAKR1B10314.7AKR1B1716AKR1B15AKR1C1ALDH1A1ALDH1A2ALDH1A3

Paper: PMC8224097
